Paper: PMC12704462
Gene lists read by software from the paper's tables and supplementary files (Rummagene). Names were converted to human gene symbols, whatever the organism studied; row order is not kept.

Column: v1.xml-Table_2-VEGF-induced_DEGs
Genes (21): AGT, BTG2, CCK, CX3CR1, DRD2, EPHX2, GRM3, HAP1, HPSE, KCNQ1, NTS, NTSR2, P2RY6, PENK, PRKCG, PTPN5, RAMP1, SLC6A4, SLC6A9, SLC7A11, WNT5A

Column: v1.xml-Table_2-Unnamed_4
Genes (16): CALCRL, CLEC11A, CTSS, EDN1, HCRTR2, MME, MRGPRF, NGF, OXTR, P2RY6, PSMB8, PTGDS, PTGIS, PTPN5, SCN4A, STING1
